Gene lists read by software from the paper's tables and supplementary files (Rummagene). Names were converted to human gene symbols, whatever the organism studied; row order is not kept.

Genes (12): STAR, HTRA4, TM2D2, TCIM, ADGRA2, DDHD2, BRF2, PLPP5, ERLIN2, IDO1, LETM2, LSM1
Column: mv-v16-1549.nxml--Gene_name
Caption: Candidate-gene screening was done by exon scanning (**Table 2**)  Primer pair sequences used to screen candidate genes within the minimal LD intervalC8orf4IDO1TM2D2HTRA4LETM2PPAPDC1BDDHD2LSM1STAREIF4BP1BRF2GPR124ERLIN2

Paper: PMC2925905
